Paper: PMC7582950
Gene lists read by software from the paper's tables and supplementary files (Rummagene). Names were converted to human gene symbols, whatever the organism studied; row order is not kept.

Column: 41598_2020_Article_75095.nxml--Size_of_grid
Caption: Equations (**1**)  Grid sensitivity checks: \documentclass[12pt]{minimal} \usepackage{amsmath} \usepackage{wasysym} \usepackage{amsfonts} \usepackage{amssymb} \usepackage{amsbsy} \usepackage{mathrsfs} \usepackage{upgreek} \setlength{\oddsidemargin}{-69pt} \begin{document}$$\Psi_{\mathrm{min}}$$\end{document}Ψmin, \documentclass[12pt]{minimal} \usepackage{amsmath} \usepackage{wasysym} \usepackage{amsfonts} \usepackage{amssymb} \usepackage{amsbsy} \usepackage{mathrsfs} \usepackage{upgreek} \setlength{\oddsidemargin}{-69pt} \begin{document}$$\overline{Nu}_{nf}$$\end{document}Nu¯nf and \documentclass[12pt]{minimal} \usepackage{amsmath} \usepackage{wasysym} \usepackage{amsfonts} \usepackage{amssymb} \usepackage{amsbsy} \usepackage{mathrsfs} \usepackage{upgreek} \setlength{\oddsidemargin}{-69pt} \begin{document}$$\overline{Nu}_{s}$$\end{document}Nu¯s for \documentclass[12pt]{minimal} \usepackage{amsmath} \usepackage{wasysym} \usepackage{amsfonts} \usepackage{amssymb} \usepackage{amsbsy} \usepackage{mathrsfs} \usepackage{upgreek} \setlength{\oddsidemargin}{-69pt} \begin{document}$$Ra=10^6$$\end{document}Ra=106, \documentclass[12pt]{minimal} \usepackage{amsmath} \usepackage{wasysym} \usepackage{amsfonts} \usepackage{amssymb} \usepackage{amsbsy} \usepackage{mathrsfs} \usepackage{upgreek} \setlength{\oddsidemargin}{-69pt} \begin{document}$$H=10$$\end{document}H=10, \documentclass[12pt]{minimal} \usepackage{amsmath} \usepackage{wasysym} \usepackage{amsfonts} \usepackage{amssymb} \usepackage{amsbsy} \usepackage{mathrsfs} \usepackage{upgreek} \setlength{\oddsidemargin}{-69pt} \begin{document}$$B=0.5$$\end{document}B=0.5, \documentclass[12pt]{minimal} \usepackage{amsmath} \usepackage{wasysym} \usepackage{amsfonts} \usepackage{amssymb} \usepackage{amsbsy} \usepackage{mathrsfs} \usepackage{upgreek} \setlength{\oddsidemargin}{-69pt} \begin{document}$$Da=10^{-3}$$\end{document}Da=10-3, \documentclass[12pt]{minimal} \usepackage{amsmath} \usepackage{wasysym} \usepackage{amsfonts} \usepackage{amssymb} \usepackage{amsbsy} \usepackage{mathrsfs} \usepackage{upgreek} \setlength{\oddsidemargin}{-69pt} \begin{document}$$\phi =0.02$$\end{document}ϕ=0.02, \documentclass[12pt]{minimal} \usepackage{amsmath} \usepackage{wasysym} \usepackage{amsfonts} \usepackage{amssymb} \usepackage{amsbsy} \usepackage{mathrsfs} \usepackage{upgreek} \setlength{\oddsidemargin}{-69pt} \begin{document}$$N=2$$\end{document}N=2, \documentclass[12pt]{minimal} \usepackage{amsmath} \usepackage{wasysym} \usepackage{amsfonts} \usepackage{amssymb} \usepackage{amsbsy} \usepackage{mathrsfs} \usepackage{upgreek} \setlength{\oddsidemargin}{-69pt} \begin{document}$$\gamma =10$$\end{document}γ=10, \documentclass[12pt]{minimal} \usepackage{amsmath} \usepackage{wasysym} \usepackage{amsfonts} \usepackage{amssymb} \usepackage{amsbsy} \usepackage{mathrsfs} \usepackage{upgreek} \setlength{\oddsidemargin}{-69pt} \begin{document}$$D=0.5$$\end{document}D=0.5G1G2G3G4G5G6G7
Genes (6): GPANK1, MSH5, BAG6, CLIC1, C6orf47, PRB3
